Paper: PMC10806704
Gene lists read by software from the paper's tables and supplementary files (Rummagene). Names were converted to human gene symbols, whatever the organism studied; row order is not kept.

Column: bmjopen-2023-075830.draft_revisions.pdf-27-
Genes (7): RPS13 RPS15 RPS16 RPS17 RPS18 RPS19 RPS20
